Source: Rummagene, which extracts columns of genes from supplementary tables. Genes are given as human symbols even where the study used another organism, and not in the table's order.

Genes (90): ABL1, ABL2, ALK, AXL, BLK, BMX, BTK, CSF1R, CSK, DDR1, DDR2, EGFR, EPHA1, EPHA10, EPHA2, EPHA3, EPHA4, EPHA5, EPHA6, EPHA7, EPHA8, EPHB1, EPHB2, EPHB3, EPHB4, EPHB6, ERBB2, ERBB3, ERBB4, FER, FES, FGFR1, FGFR2, FGFR3, FGFR4, FGR, FLT1, FLT3, FLT4, FRK, FYN, HCK, IGF1R, INSR, INSRR, ITK, JAK1, JAK2, JAK3, KDR, KIT, LCK, LMTK1, LMTK2, LMTK3, LTK, LYN, MATK, MERTK, MET, MST1R, MUSK, NTRK1, NTRK2, NTRK3, PDGFRA, PDGFRB, PTK2, PTK2B, PTK6, PTK7, RET, ROR1, ROR2, ROS1, RYK, SRC, SRMS, STYK1, SYK, TEC, TEK, TIE1, TNK1, TNK2, TXK, TYK2, TYRO3, YES1, ZAP70
Column: pone.0241766.s001.xlsx-Table_S1A_89_TK_list-HUGO_Gene_ID
Caption: public data repository: https://doi.org/10.5281/zenodo.4749396 All other relevant data are within the manuscript and its **S1 File**  (XLSX)  Click here for additional data file

Genes (63): ABL1, ALK, AXL, BLK, BMX, BTK, CSK, DDR1, DDR2, EGFR, ERBB3, FES, FGFR1, FGFR2, FGFR3, FGFR4, FGR, FLT1, FLT3, FLT4, FRK, FYN, HCK, IGF1R, INSRR, ITK, JAK1, JAK2, JAK3, KDR, LMTK1, LMTK2, LMTK3, LTK, MATK, MERTK, MST1R, MUSK, NTRK1, NTRK2, NTRK3, PTK2, PTK2B, PTK6, PTK7, RET, ROR1, ROR2, ROS1, RYK, SRC, SRM, STYK1, SYK, TEC, TEK, TIE1, TNK2, TXK, TYK2, TYRO3, YES1, ZAP70
Column: pone.0241766.s001.xlsx-Table_S1A_89_TK_list-TK_protein_name
Caption: public data repository: https://doi.org/10.5281/zenodo.4749396 All other relevant data are within the manuscript and its **S1 File**  (XLSX)  Click here for additional data file

Genes (738): AAMP, ABI3BP, ACHE, ACTG2, ACVR1, ACVR1C, ACVRL1, ADAM15, ADAM17, ADAM28, ADAM8, ADAM9, ADAMTS1, ADAMTS12, ADAMTS8, ADAP1, ADD1, ADGRA2, ADGRB1, ADGRB3, ADGRG1, ADM2, ADRA2B, AEBP1, AGGF1, AGR2, AGRN, AGT, AHNAK, AKAP12, AKT1, AKT2, AKT3, ALB, ALDOA, ALOX5, AMH, ANG, ANGPT1, ANGPT2, ANGPTL2, ANGPTL4, ANPEP, AP1M2, APC, APOD, APOE, APOH, AQP1, ARAP2, AREG, ARHGAP32, ARHGDIB, ASPN, ATP5IF1, B3GNT3, BAD, BAG2, BCAS1, BGN, BICC1, BMP4, BMP5, BMP7, BMPER, BMPR1A, BMPR1B, BMPR2, BNC2, BRMS1, BTG1, C1S, C3, C3AR1, CADM1, CALCRL, CALD1, CAMK2A, CAMK2B, CAMK2D, CAMP, CASP8, CAV1, CAVIN1, CBLC, CCBE1, CCDC80, CCL11, CCL21, CCL5, CCL7, CCL8, CCR2, CCR3, CD163, CD24, CD2AP, CD34, CD36, CD44, CD46, CD82, CDC42, CDC50B, CDH1, CDH11, CDH13, CDH2, CDK14, CDKN1A, CDKN2A, CDS1, CEACAM1, CEACAM5, CEACAM6, CEP170, CEP295, CFP, CGN, CHAD, CHD4, CHI3L1, CHP1, CHP2, CHRDL1, CHRNA7, CIB1, CKMT1A, CLDN1, CLDN3, CLDN4, CLDN7, CLEC2B, CLEC3B, CLIC4, CLU, CMA1, CNN1, COL18A1, COL1A1, COL1A2, COL3A1, COL4A1, COL4A2, COL4A6, COL5A1, COL5A2, COL6A1, COL6A2, COL6A3, COL7A1, COMP, CREBBP, CRIP2, CRIPTO, CRISPLD2, CSF2RB, CSPG4, CST7, CTNNB1, CTNND1, CTSG, CTSH, CTSK, CTSL, CUL1, CX3CL1, CXADR, CXCL10, CXCL11, CXCL12, CXCL13, CXCL17, CXCL8, CXCR2, CXCR3, CXCR4, CYB561, CYBB, CYP1B1, DAG1, DCC, DCN, DDR2, DENND5A, DENR, DESI1, DICER1, DLC1, DLG1, DLL4, DPT, DPYSL3, DSC2, DST, ECM1, ECM2, ECSCR, EDN1, EGF, EGFL7, EGFR, EGLN2, EGLN3, EIF2AK3, EIF4E2, EIF4EBP1, ELF3, ELK3, ELOB, ELOC, EMCN, EMILIN1, EMILIN3, EMP3, ENO1, ENO2, ENO3, ENPEP, ENPP2, EP300, EPAS1, EPCAM, EPHA1, EPHA2, EPHB1, EPHB3, EPHB4, EPN3, EPS8L1, ERBB2, ERBB3, ERBIN, EREG, ERMP1, ESRP1, ETV4, EVI2A, EVPL, F11R, F3, FAM174B, FAP, FASLG, FBLN1, FBLN5, FBN1, FBN2, FBP1, FERMT2, FGF18, FGF2, FGF9, FGFR1, FGFR2, FGFR3, FGFR4, FGL2, FHL1, FLI1, FLT1, FLT4, FMOD, FN1, FOXC2, FOXO4, FRAS1, FREM1, FREM2, FST, FSTL1, FUT3, FXYD6, GALNT7, GATA4, GDF15, GDF5, GDF6, GIMAP4, GIMAP6, GJA5, GLYR1, GPI, GPX1, GREM1, GRHL2, GSN, GTF2I, GZMK, HAPLN1, HAS1, HDAC5, HDHD3, HEG1, HGF, HIF1A, HIPK1, HIPK2, HK2, HK3, HKDC1, HLA-DPB1, HMOX1, HOXA5, HOXA7, HOXB13, HOXB3, HPSE, HRAS, HSD17B12, HSP90B1, HSPB1, HSPG2, HUNK, IBSP, ICAM1, ID1, ID2, ID4, IFNG, IGF1, IGFBP4, IGFBP7, IL10RA, IL11, IL13RA2, IL15, IL18, IL1A, IL1B, IL1RN, IL33R, IL6, ILK, INHBA, INHBE, IRF6, ISL1, ISLR, ITGA1, ITGA11, ITGA2, ITGA3, ITGA5, ITGA6, ITGA7, ITGA8, ITGA9, ITGAM, ITGB1, ITGB1BP1, ITGB2, ITGB3, ITGB4, ITGB6, ITGB7, ITGB8, ITM2A, JAG1, JAM2, JAM3, JCAD, JUN, KCNJ8, KDM1A, KDR, KISS1, KLK3, KRAS, KRIT1, KRT1, KRT14, KRT19, KRT7, LAD1, LAMA1, LAMA3, LAMA4, LAMA5, LAMB3, LAMC1, LAMC2, LDHA, LEFTY1, LGALS1, LHFPL6, LIFR, LLGL2, LOX, LOXL2, LRG1, LTBP4, LUM, LY96, MAF, MAP2K1, MAP2K2, MAP2K4, MAP3K7, MAPK1, MAPK3, MAPKAPK3, MCAM, MED1, MED23, MEOX2, MET, MFAP4, MGAT5, MGP, MISP, MMP1, MMP10, MMP12, MMP13, MMP14, MMP17, MMP2, MMP24, MMP3, MMP9, MMRN2, MPDZ, MRC1, MS4A4A, MS4A6A, MT3, MTA1, MTBP, MTDH, MTOR, MUC1, MYC, MYCL, MYH11, MYLK, MYO1D, MYO5C, NAA15, NAP1L3, NCAM1, NDNF, NDP, NDRG1, NF1, NF2, NFAT5, NFATC2, NFKB1, NID2, NME1, NME4, NODAL, NOS2, NOS3, NOTCH1, NOX5, NPR1, NR3C1, NR4A1, NR4A3, NRCAM, NRP1, NRP2, NRXN1, NRXN3, NTRK1, NUCLEOLIN, OAS1, OCLN, OGN, OLFML2B, OVOL2, P3H1, P3H2, PALM2AKAP2, PCOLCE, PDCD10, PDCL3, PDGFA, PDGFC, PDGFRB, PDK1, PDPN, PEBP4, PECAM1, PFKFB1, PFKFB4, PGK1, PIK3CA, PIK3CD, PIK3CG, PIK3R1, PIK3R2, PIK3R5, PIK3R6, PITX2, PKM, PKN1, PKNOX1, PLA2G10, PLA2G2A, PLA2G2D, PLA2G3, PLAU, PLAUR, PLCG1, PLCG2, PLEKHO1, PLS1, PLXDC1, PLXNC1, PLXND1, PMP22, PNPLA6, POPDC3, POSTN, PPFIBP2, PPL, PPP1R16B, PPP2CB, PPP2R1A, PPP3R1, PRELP, PRF1, PRKCB, PRKCG, PRKCZ, PROK2, PROM1, PRR15L, PRSS22, PRSS8, PTEN, PTGDS, PTGIS, PTGS2, PTK2, PTK2B, PTK6, PTPRB, PTPRC, PTPRM, PTTG1, PTX3, PXDN, PYCARD, QKI, RAB25, RAC1, RAC2, RAF1, RAMP1, RAMP2, RB1, RBL1, RBL2, RBM47, RBPJ, RBX1, RELN, RGCC, RHOA, RNH1, ROBO4, ROCK1, ROCK2, RORA, RORB, RPS27A, RPS6KB1, RPS6KB2, RRAS, RTN4, RUNX1, RUNX1T1, S100A14, S100A7, S1PR1, SACS, SAMSN1, SCG2, SCNN1A, SDC4, SELE, SEMA3E, SERINC5, SERPINA1, SERPINE1, SERPINF1, SERPING1, SERPINH1, SET, SETD2, SFRP1, SFRP2, SH2B3, SH2D3A, SH3YL1, SHB, SIRT1, SKP1, SLC12A6, SLC2A1, SLC35A3, SLC37A1, SLC44A4, SLIT2, SLPI, SMAD1, SMAD2, SMAD3, SMAD4, SMAD5, SMAD9, SMC3, SMOC1, SMURF1, SMURF2, SNAI1, SNAI2, SNAI3, SNRPF, SOD1, SORD, SOX17, SOX2, SOX9, SP1, SPARC, SPARCL1, SPDEF, SPHK2, SPINK5, SPINT1, SPOCK3, SPP1, SRC, SRF, SRGN, SRPK2, SRPX2, SSTR2, ST14, STAB1, STAB2, STAT1, STAT3, SULF1, SV2B, SYK, SYNE1, TACSTD2, TAL1, TBX1, TBX4, TBXA2R, TCF20, TCF3, TCF4, TEK, TF, TFDP1, TFPI2, TGFB1, TGFB2, TGFBI, TGFBR2, THBS1, THBS2, THBS4, THY1, TIE1, TIMP1, TIMP2, TIMP4, TJP2, TJP3, TLR4, TMC6, TMEM100, TMPRSS2, TMPRSS4, TMPRSS6, TNC, TNF, TNFRSF12A, TNFRSF1A, TNFSF10, TNFSF12, TNFSF13, TNMD, TNN, TNS1, TNXB, TOM1L1, TP53, TPM2, TPSB2, TPSD1, TSHR, TSPAN1, TWIST1, TWIST2, TXNIP, TYMP, UBA52, UTS2, VAMP8, VASH1, VAV2, VAV3, VCAM1, VCAN, VEGFA, VEGFB, VEGFC, VEGFD, VEZF1, VHL, VIM, VIT, VPS13A, VSIG4, VWA1, VWA2, WARS1, WIPF1, WNT5A, WNT5B, WWTR1, ZC3H12A, ZCCHC24, ZEB1, ZEB2, ZFPM2, ZFYVE16, ZFYVE9
Column: pone.0241766.s001.xlsx-Table_S4A_PanCancer_700_Genes-nCounter_PanCancer_Progression_Panel_-_Gene_and_Probe_Details
Caption: public data repository: https://doi.org/10.5281/zenodo.4749396 All other relevant data are within the manuscript and its **S1 File**  (XLSX)  Click here for additional data file

Genes (12): ADGRA2, ADGRB1, ADGRB3, ADGRG1, ATP5IF1, CAVIN1, ELOB, ELOC, ERBIN, JCAD, LHFPL6, VEGFD
Column: pone.0241766.s001.xlsx-Table_S4A_PanCancer_700_Genes-Unnamed_5
Caption: public data repository: https://doi.org/10.5281/zenodo.4749396 All other relevant data are within the manuscript and its **S1 File**  (XLSX)  Click here for additional data file

Genes (320): ABI3BP, ACTG2, ACVR1, ACVR1C, ADAM15, ADAM17, ADAM9, ADAMTS12, ADAP1, ADD1, ADGRG1, ADM2, AGRN, AKAP12, AKT1, AKT2, AKT3, ALDOA, ANG, ANGPT1, ANGPTL4, AREG, ARHGDIB, B3GNT3, BAG2, BMPR1A, BMPR2, BTG1, C1S, C3, CALCRL, CASP8, CAV1, CAVIN1, CCBE1, CCDC80, CCL5, CD24, CD2AP, CD34, CD44, CD46, CD82, CDC42, CDH2, CDK14, CDKN2A, CEP170, CHRDL1, CIB1, CLDN1, CLDN4, CLDN7, CLIC4, CLU, CNOT4, COL18A1, COL1A1, COL1A2, COL3A1, COL4A1, COL4A2, COL5A2, COL6A1, COL6A2, COL7A1, CRIP2, CRISPLD2, CTNNB1, CTSH, CUL1, CXADR, CXCL10, CXCL8, CXCR4, CYB561, DCN, DDR2, DENND5A, DESI1, DHX16, DLC1, DPYSL3, DSC2, ECM1, ECM2, EDC3, EGFR, EGLN3, EIF2AK3, EIF2B4, EIF4E2, EIF4EBP1, ELK3, ELOB, ENO1, ENO2, EPAS1, EPHA2, EPHB1, ERBB2, ERBB3, ERCC3, EREG, ESRP1, ETV4, EVI2A, F11R, F3, FBLN1, FBN2, FCF1, FGF2, FGFR1, FHL1, FLI1, FLT1, FRAS1, FST, FSTL1, FXYD6, GDF15, GJA5, GPX1, GSN, HDAC5, HDHD3, HEG1, HIF1A, HIPK2, HKDC1, HOXB13, HRAS, HSD17B12, HSP90B1, HUNK, ICAM1, ID4, IGFBP4, IGFBP7, IL11, IL18, IL1A, IL1B, IL6, INHBA, INHBE, ISL1, ITGA1, ITGA11, ITGA2, ITGA3, ITGA5, ITGA6, ITGB1, ITGB3, ITGB4, ITGB8, ITM2A, JAG1, JUN, KCNJ8, KISS1, KRT19, KRT7, LAMA1, LAMA4, LAMB3, LAMC2, LDHA, LLGL2, LOX, LUM, MAP3K7, MAPK3, MED23, MET, MGAT5, MISP, MMP17, MRPS5, MS4A4A, MTA1, MTMR14, MYC, MYLK, MYO1D, MYO5C, NAA15, NAP1L3, NDRG1, NFATC2, NFKB1, NOL7, NPR1, NR3C1, NRP1, NRP2, NRXN3, OAS1, OCLN, OLFML2B, P3H1, P3H2, PALM2AKAP2, PDCD10, PDCL3, PDGFA, PDGFC, PDGFRB, PDK1, PFKFB4, PGK1, PIK3R2, PKM, PKN1, PLAU, PLAUR, PLCG1, PLEKHO1, PLXNC1, PLXND1, PMP22, POPDC3, POSTN, PPL, PPP2CB, PPP2R1A, PPP3R1, PRKCZ, PRPF38A, PTEN, PTK2, PTPRM, PTX3, PYCARD, QKI, RAC1, RAC2, RBL1, RBL2, RBM47, RBPJ, RBX1, RHOA, RNH1, RORB, RRAS, RTN4, RUNX1, SACS, SAP130, SDC4, SEMA3E, SERINC5, SERPINE1, SET, SF3A3, SH2B3, SIRT1, SKP1, SLC2A1, SLC35A3, SLC37A1, SLIT2, SMAD1, SMAD5, SMAD9, SMC3, SMURF2, SNAI2, SORD, SOX9, SPARC, SPOCK3, SPP1, SRC, SRF, SRGN, SRPK2, SRPX2, STAT1, STAT3, SULF1, SYNE1, TACSTD2, TCF3, TCF4, TFDP1, TGFB1, TGFB2, TGFBI, THBS1, TIMP1, TIMP2, TJP2, TLR4, TNC, TNF, TNFRSF1A, TNFSF10, TNFSF12, TOM1L1, TP53, TXNIP, TYMP, UBA52, VAMP8, VEGFA, VEGFC, VEZF1, VIM, VIT, WIPF1, WNT5A, WNT5B, WWTR1, ZC3H14, ZFYVE16, ZFYVE9
Column: pone.0241766.s001.xlsx-Table_S4B_321_Genes_for_IPA-ID
Caption: public data repository: https://doi.org/10.5281/zenodo.4749396 All other relevant data are within the manuscript and its **S1 File**  (XLSX)  Click here for additional data file

Genes (319): ABI3BP, ACTG2, ACVR1, ACVR1C, ADAM15, ADAM17, ADAM9, ADAMTS12, ADAP1, ADD1, ADGRG1, ADM2, AGRN, AKAP12, AKT1, AKT2, AKT3, ALDOA, ANG, ANGPT1, ANGPTL4, AREG, ARHGDIB, B3GNT3, BAG2, BMPR1A, BMPR2, BTG1, C1S, CALCRL, CASP8, CAV1, CAVIN1, CCBE1, CCDC80, CCL5, CD24, CD2AP, CD34, CD44, CD46, CD82, CDC42, CDH2, CDK14, CDKN2A, CEP170, CHRDL1, CIB1, CLDN1, CLDN4, CLDN7, CLIC4, CLU, CNOT4, COL18A1, COL1A1, COL1A2, COL3A1, COL4A1, COL4A2, COL5A2, COL6A1, COL6A2, COL7A1, CRIP2, CRISPLD2, CTNNB1, CTSH, CUL1, CXADR, CXCL10, CXCL8, CXCR4, CYB561, DCN, DDR2, DENND5A, DESI1, DHX16, DLC1, DPYSL3, DSC2, ECM1, ECM2, EDC3, EGFR, EGLN3, EIF2AK3, EIF2B4, EIF4E2, EIF4EBP1, ELK3, ELOB, ENO1, ENO2, EPAS1, EPHA2, EPHB1, ERBB2, ERBB3, ERCC3, EREG, ESRP1, ETV4, EVI2A, F11R, F3, FBLN1, FBN2, FCF1, FGF2, FGFR1, FHL1, FLI1, FLT1, FRAS1, FST, FSTL1, FXYD6, GDF15, GJA5, GPX1, GSN, HDAC5, HDHD3, HEG1, HIF1A, HIPK2, HKDC1, HOXB13, HRAS, HSD17B12, HSP90B1, HUNK, ICAM1, ID4, IGFBP4, IGFBP7, IL11, IL18, IL1A, IL1B, IL6, INHBA, INHBE, ISL1, ITGA1, ITGA11, ITGA2, ITGA3, ITGA5, ITGA6, ITGB1, ITGB3, ITGB4, ITGB8, ITM2A, JAG1, JUN, KCNJ8, KISS1, KRT19, KRT7, LAMA1, LAMA4, LAMB3, LAMC2, LDHA, LLGL2, LOX, LUM, MAP3K7, MAPK3, MED23, MET, MGAT5, MISP, MMP17, MRPS5, MS4A4A, MTA1, MTMR14, MYC, MYLK, MYO1D, MYO5C, NAA15, NAP1L3, NDRG1, NFATC2, NFKB1, NOL7, NPR1, NR3C1, NRP1, NRP2, NRXN3, OAS1, OCLN, OLFML2B, P3H1, P3H2, PALM2AKAP2, PDCD10, PDCL3, PDGFA, PDGFC, PDGFRB, PDK1, PFKFB4, PGK1, PIK3R2, PKM, PKN1, PLAU, PLAUR, PLCG1, PLEKHO1, PLXNC1, PLXND1, PMP22, POPDC3, POSTN, PPL, PPP2CB, PPP2R1A, PPP3R1, PRKCZ, PRPF38A, PTEN, PTK2, PTPRM, PTX3, PYCARD, QKI, RAC1, RAC2, RBL1, RBL2, RBM47, RBPJ, RBX1, RHOA, RNH1, RORB, RRAS, RTN4, RUNX1, SACS, SAP130, SDC4, SEMA3E, SERINC5, SERPINE1, SET, SF3A3, SH2B3, SIRT1, SKP1, SLC2A1, SLC35A3, SLC37A1, SLIT2, SMAD1, SMAD5, SMAD9, SMC3, SMURF2, SNAI2, SORD, SOX9, SPARC, SPOCK3, SPP1, SRC, SRF, SRGN, SRPK2, SRPX2, STAT1, STAT3, SULF1, SYNE1, TACSTD2, TCF3, TCF4, TFDP1, TGFB1, TGFB2, TGFBI, THBS1, TIMP1, TIMP2, TJP2, TLR4, TNC, TNF, TNFRSF1A, TNFSF10, TNFSF12, TOM1L1, TP53, TXNIP, TYMP, UBA52, VAMP8, VEGFA, VEGFC, VEZF1, VIM, VIT, WIPF1, WNT5A, WNT5B, WWTR1, ZC3H14, ZFYVE16, ZFYVE9
Column: pone.0241766.s001.xlsx-Table_S4B_321_Genes_for_IPA-Symbol
Caption: public data repository: https://doi.org/10.5281/zenodo.4749396 All other relevant data are within the manuscript and its **S1 File**  (XLSX)  Click here for additional data file

Genes (74): ABL1, ACTA2, ACTB, ALK, AXL, COL10A1, COL1A1, COL3A1, COL4A1, COL5A1, CSF1, CSF1R, DDR1, DDR2, EGF, EGFR, EPHA1, EPHA2, EPHB1, EPHB2, ERBB2, ERBB3, FES, FLT1, FLT3, FLT4, GAPDH, GAS6, HGF, IGF1R, INSR, INSRR, JAK1, JAK2, JAK3, KDR, KIT, LCK, LTK, LYN, MERTK, MET, MST1, MST1R, MUSK, MYC, NTF4, NTRK1, NTRK2, NTRK3, PTK2, PTK6, PTK7, RET, ROR1, ROR2, ROS1, RUNX2, RYK, SNAI1, SNAI2, SOX2, SOX9, SRC, TEK, TIE1, TNK1, TWIST1, TYK2, TYRO3, VEGFA, ZAP70, ZEB1, ZEB2
Column: pone.0241766.s001.xlsx-Table_S6_PCR_siRNA_sequences-Unnamed_1
Caption: public data repository: https://doi.org/10.5281/zenodo.4749396 All other relevant data are within the manuscript and its **S1 File**  (XLSX)  Click here for additional data file

Paper: PMC8297783
